Source: Rummagene, which extracts columns of genes from supplementary tables. Genes are given as human symbols even where the study used another organism, and not in the table's order.

Genes (11): SLC12A1 ICAM1 AQP2 SCNN1A AQP1 EGFR SLC12A2 NEDD4L NR3C2 HSD11B2 SCNN1B
Column: fendo-08-00230.nxml--Gene
Caption: Different studies relate renal expression of miRNAs and AHT (**1**)  Studies reporting miRNAs associated to genes or signaling pathways related to AHTNEDD4LHSD11B2SCNN1ASCNN1BSLC12A2 (NKCC1)SLC12A1 (NKCC2)AQP1AQP2NR3C2ICAM1LCoREGFRPIK3R1, PTENAML1/ETO

Paper: PMC5599782
